Paper: PMC9357053 (part 3 of 3)
Gene lists read by software from the paper's tables and supplementary files (Rummagene). Names were converted to human gene symbols, whatever the organism studied; row order is not kept.

Column: NIHMS1810045-supplement-08.xlsx-Ciliated_1-gene
Caption: between non CF and CF and also identified two distinct subsets of basal cells (**Table S5**)
Genes (527): DMKN TEX9 CYSTM1 C11orf97 DUOXA2 LRRIQ1 CLXN DYNC2I1 CPLANE1 TMEM107 ATG9B OSBPL6 IFT57 ABCA13 STEAP3 BCAS1 SAMHD1 CCDC17 DNAI7 DRC3 CFAP52 CTXN1 GRAMD2A CHST9 AK9 NME5 ZDHHC1 C2orf81 SPATA17 SHROOM3 MOK DNAH3 SYTL2 IFT81 CFAP126 TCTN1 DNAI1 SLC34A2 CFAP210 IFI27 ZNF487 SPMIP6 LRRC49 ZMYND10 DNAL1 SAXO2 FAM81B CCL15 RHOU AKNA DYNLT5 SLC23A1 PALLD IFT54 PLEKHG7 CFAP77 REPIN1 DYNLRB2 RABL2B ACAP1 TMEM231 LCA5L ICA1L TMEM67 VSTM2L MORN3 MAK MYLK SPAG6 DYDC2 TNFRSF19 CCDC69 RSPH14 CFAP74 TSNAXIP1 NBEA APOL1 CLIC6 DRC10 SPATA6L MAP6 TMC5 WWC1 ALDH3B1 RABL2A BBS5 MAP9 CFAP299 HS3ST6 ANKRD66 AK1 HYDIN ITGA2 GSTA3 MAP3K19 PKN1 IFT38 SLC6A6 TTC21A DYNLT2B NQO1 B9D1 C11orf16 IFTAP ANKMY1 CIB1 ODAD3 ERICH3 PLAAT2 C10orf95 KIF9 IGFBP2 CCDC78 C12orf75 STOML3 CEP126 ZNF440 RFX3 DNAH5 IGFBP7 CFAP57 TSGA10 KIF3A DZIP3 CCDC39 TOGARAM2 INHBB DNAH2 CD164L2 MNS1 CSPP1 RP1 BAIAP3 FHAD1 LBH BBOF1 CAPSL LEMD1 CFAP91 DNAI3 SYT8 DRC4 CFAP276 COL28A1 NPHP1 FBXO15 NEK11 POU2AF1 TMEM212 SLC6A20 TIPE1 ANKUB1 SPAG17 TSPAN6 CCDC190 KNDC1 RPGR SPEF2 IQUB DYNLT4 SPAG8 DAW1 DYNC2H1 CFAP53 GAS2L2 FAM161A ANKRD42 SAA1 IK CCDC74B KIF27 RIBC2 ADGB SPATA6 DNAAF3 NEK5 FRMPD2 SFXN3 CDC14A CCP110 RUVBL2 MACC1 AGBL2 STMND1 TFF3 CST6 RSPH1 CCDC81 CROCC CFAP54 EZR DNAI4 AK7 NUPR1 VWA3A P4HTM UBXN11 FAM227A CCDC181 GON7 CFAP298 BEST4 CFAP184 RIPOR2 ARMC3 CIMIP1 CFAP44 IFT43 EFCAB6 CFAP100 RSPH4A PCSK1N PLAAT3 DYNC2LI1 SAMD15 PPIL6 C6orf132 FBXW9 MGLL DZIP1L PLTP SERPINA1 LIAT1 TSPAN19 DCDC2B B9D2 RGS22 APOBEC4 NUDC CFAP107 CIMAP1B PLPPR3 RFX2 CFAP300 RUVBL1 DNAAF6 DNAAF1 MYB SPACA9 DRC12 SPEF1 MAP1A FOXJ1 CES1 CAPS2 DRC7 TTC29 MDH1B PPOX CAPS CYB561A3 C1orf141 PIH1D2 B3GNT5 VWA3B CFAP46 ARMC2 IGSF10 TTLL10 EPPK1 CCDC80 ARMH4 STX2 CFAP90 LRRC46 CDS1 HOATZ CFAP47 CD38 SPAG1 RSPH3 PPP1R42 MUC4 TUBA1A DLEC1 WDR49 LAMC2 LCA5 PROM1 ZBBX KIF19 LDLRAD1 PPP1R15A DZIP1 C22orf15 DRC2 ORAI2 RASEF CFAP45 C6orf118 TSPAN1 CFAP251 SYNE1 KCNK1 EFCAB10 IFT88 H2AJ AKAP14 MYEF2 RRAD COX17 ENPP4 DUOX2 NUP50 EFHC1 DUSP18 BASP1 FANK1 PALMD FAM47E CES4A BCL2L1 CFAP95 CCDC191 CRIP1 MLF1 RAB36 SERPINB6 ROPN1L UCP2 PIERCE1 ARL3 DIAPH2 CRACDL CFAP119 DNAH7 SLC44A4 STOX1 IQCE MAPRE3 SNTN MIA KCNRG RBM24 C7orf57 DNAJA4 SPATA18 DNAAF11 TEX26 SLC7A2 SPA17 IFT172 HLA-DRB5 FAM229B SMIM22 LRRC71 ENKUR COPRS LAYN CFAP43 DGCR6 HSP90AA1 SMIM5 ECT2L ALCAM CNTRL UBXN10 JHY PIGR PCM1 CFAP58 NUCB2 CLU CLMN PKIG LRRC10B FSD1L CFAP65 NTN4 LRRC4 GPR162 CCDC89 SPATA33 DTHD1 HSPBP1 DHRS9 DRC9 LRTOMT CD59 RSPH9 OMG MUC15 IRF1 EFHB CFAP73 ODF2L PSENEN CCDC40 DNAH12 SORBS2 DCDC1 LRRC34 DNAH9 RAMP1 SPAG16 RAB11FIP1 DRC8 CFAP96 B3GNT7 DNAJB13 WDR19 CDKN2A DUSP4 PRR7 CLDN3 TEKT2 CIBAR2 SANBR NEK10 MS4A8 IFT27 CEP162 DNAH6 CFAP144 DIXDC1 TMEM190 CATSPERD CCDC74A TEKT1 PGM2L1 WDR38 TMEM232 MORN2 ARHGAP18 AGR3 CFAP263 ANXA3 ANXA1 UFC1 ZNF474 PLAC8 CCN2 CCDC180 NWD1 PRR29 CFAP69 C20orf96 CC2D2A TUBB4B CFAP221 MORN5 EFCAB12 TPPP3 OSCP1 UNC93B1 CDHR4 WDR90 ODAD2 RIBC1 STK33 CCDC33 DENND6B PCDH19 LRRC73 FAM216B CYP4B1 TTLL7 CCDC170 DRC1 MRLN CETN2 CATIP DPCD EFHC2 HACD4 CIMAP3 CDHR3 CFAP161 UBB CTSH CTSS ALDH3A1 STOM CIMIP2B USP2 CCDC146 CFAP70 CFAP36 SLC22A4 NHLRC4 DNAH11 CFAP157 ODAD1 HAGHL SPATA4 ANKRD37 PHTF1 DNALI1 LGALS3 RPGRIP1L WDR54 CKB LZTFL1 PACRG KCNE1 CRIP2 KRT23 ULK4 DNAAF4 TMPRSS3 HSPH1 PLEKHB1 DNAH10 KLHL6 SAA2 HILPDA HLA-DRB1 C21orf58 CARS1 SAA4 CCDC34 CERKL LXN CABCOCO1 PLCH1 FABP6 MAPK15 LRRC23 MUC16 IFT56 DDX60 DYNC2I2 DNAI2 CCDC30 SCGB2A1 IFT22 CIMIP6

Column: NIHMS1810045-supplement-08.xlsx-Basal_2-gene
Caption: between non CF and CF and also identified two distinct subsets of basal cells (**Table S5**)
Genes (357): FERMT2 EFEMP1 SYNPO2 H2BC21 DUSP14 IL32 BSG MFGE8 PLAU COTL1 SNCA TIMP1 CTSB HCFC1R1 CALD1 RAET1G MARVELD1 IER3 PDLIM7 CYP24A1 IFITM3 IFITM10 LACTB2 NUAK1 SOX4 ZFP36 PLK2 NTN4 IRS2 TINAGL1 ISYNA1 KRT15 TIPARP ITM2A UPP1 IGFBP3 PXDN FIBIN ANKRD1 FBXO2 SERPINB5 WNT4 LEPR MMP24OS IFFO2 ANTXR1 ETS2 HBEGF BASP1 GLIPR1 RBPMS NFKBIA C11orf96 ACKR3 FTL MARCKSL1 ALDH1A3 IRS1 GRN KLF7 PCSK1N ITGA3 CXCL14 PXDC1 SLIT3 PDPN SH3BGRL3 LITAF GPNMB ACP5 GAS1 KRT6A RAB32 GADD45B ZYX NEDD9 CCN2 ARL5B FBLN1 PHLDB2 TPM2 PPP1R12B ELN TNFAIP3 TRAM1 SERPINE1 SNAI2 SERPINF1 ADAM9 KLF10 LAMC2 NICOL1 EMC10 GPX1 CKMT1A LBH EBP ARL4C ITGA2 NR2F2 SLC2A1 CYSTM1 ADM FAT1 ERRFI1 FOSL2 FJX1 PMEPA1 ITGB6 ACTB CTNNAL1 IGFBP6 LAMB3 ITGB4 BHLHE40 CDH6 STK17A FHOD3 PALLD SERPINE2 MMP7 WNT10A FTH1 IL1A DST BMP2 FYB1 PFKP FAT2 HSPB3 ITGAV SPARC EGR3 TIMP3 SDCBP PGAM1 HMGB3 FLNA SCD CD151 DDIT3 NDRG1 PKP1 MFAP2 RNF39 HSD17B2 HEG1 DHCR7 TNS3 CDKN2B TRIB1 FHL2 SULF2 COL17A1 SSC4D SLC3A2 PSG4 IL18 APP SLC1A4 CDKN2A PPP2R1A JAG2 CDC42EP3 DUSP5 ECM1 PTGS2 CCND2 RHBDD2 JUND NPDC1 TNC CHI3L1 SLC7A11 PAMR1 RASSF6 TENM2 PRNP CTSV S100A2 BCAM KRT17 APOD CLDN1 CYB561A3 FADS2 TAGLN PENK JAG1 EMP1 AMIGO2 CTSL S100A10 HES1 NPC2 PARM1 PSAP IL1B COL7A1 NRARP LOXL4 FRMD6 USP31 EPHA2 IL1RN SLC6A8 CTSD DSG3 C1S CKMT1B SPIRE1 DRAM1 RCAN1 LAMA3 KIAA0040 NOMO1 COL16A1 ABI3BP PLTP MT2A SAA1 B4GALT1 DLK2 MXRA5 TENT5B AMOTL2 TBC1D2 LRRC75A MT1E CYP2S1 FST CTSH LGALS1 CPA4 PPP1R15A EGFR EFEMP2 HIF1A MYL9 LDLR WWTR1 ALDOA ITGA6 TNFRSF21 TNFSF9 AVPI1 PMAIP1 CLPTM1 CREB5 HOMER3 CAV1 NRCAM H2AC6 DKK3 ADGRG1 APOE TMSB4X NECTIN2 MYC MMP10 LDHA DENND3 TNS4 CFAP251 HACD1 H1-10 RBBP8 EPHB2 KRT23 KLF9 MARCKS HTRA1 PTHLH ENO1 TNFRSF12A MYO1C BRI3 PLP2 ITPKC IGFBP7 PKM FUOM ACTN1 CDH3 RND3 DLC1 GADD45A THBS1 FSTL3 NUPR1 CRLF1 CRYAB TENT5A ATP6V0E1 SFN SIK1 IDI1 WNT7B MRC2 PORCN FSCN1 DLL1 HLA-A PALMD KLF6 EMP3 AKAP12 GBP1 CXCL2 LGALS3BP GJA1 TUBB GAA MYADM TGFBI CNTNAP2 ENC1 SQSTM1 EDN1 ANKH SHB HSD17B3 PIM1 KRT5 CCND1 LETM2 MT1X ATF3 CTSA TP63 TSLP LTBP2 TPM1 CAVIN1 LRRC8A PHLDA1 CD44 GPRC5A TGFB2 TUBB6 ZFP36L2 TGFB1I1 TUBA4A NCOA7 UBE2S IGFBP2 CCN1 ITM2C SERINC2 CRIM1 C1R BCL2L1 LFNG PRAG1 BMP4 CAVIN3 SLC38A5

Column: NIHMS1810045-supplement-08.xlsx-Ciliated_2-gene
Caption: between non CF and CF and also identified two distinct subsets of basal cells (**Table S5**)
Genes (206): H1-5 LMNB1 ECT2 KLK10 CENPK IDI1 KIF2C CDK1 APOBEC3B CDT1 TROAP TPX2 CENPH CNTRL ATAD2 KRT5 TYMS DIAPH3 FADS2 CENPF MELK CENPU PRC1 PLP2 H2AZ1 UBE2C KIF11 H1-3 TUBA1C PLK4 ASF1B MCM6 MCAM FOXM1 UBE2T FSCN1 S100A2 KPNA2 MT1E DHFR CRABP2 RBP1 TUBB MICOS10 PSRC1 PRR11 NCAPG MCM7 PCNA TIPE1 CENPW SMC2 CDC25B MMP28 KRT17 TACC3 KIF20B H2AC20 PLAT HMGB3 KIF23 PTN FBXO5 HSP90AA1 CSRP2 KRT14 CCNB2 CCNA2 H2AX HMGN2 CD44 FADS1 HMGB2 HELLS TK1 TMPRSS11D MXD3 CDCA7 NDC80 KIF4A H1-1 GTSE1 ANLN ARHGAP11B FANCI SERPINB4 PBK CIT ATP5MC1 KNL1 H1-4 MAD2L1 ESCO2 TUBA1B EZH2 KIF15 ATAD5 TMPO SKA3 CKS1B MND1 CKS2 CA12 EBP DSG3 ARL6IP1 UBE2S PIMREG PLK1 NMU CENPE SERPINB5 NUSAP1 CDCA8 ENO1 CLCA2 SERPINB13 DTL PCLAF SGO1 DEPDC1B CDC20 BRCA1 SMC4 CDC45 CDKN3 SPAG5 FGFBP1 ITGA6 CAVIN3 CLSPN CAVIN1 BRCA2 H2AC17 ZWINT CDCA2 H3C4 DSC3 CKAP2L CDCA3 C21orf58 H2AC16 KIFC1 KIF14 PHF19 NCAPD2 SACK1D KNSTRN BRIP1 TUBB4B BUB1 AURKA NEK2 MT2A CCDC3 H1-10 S100A10 CENPM RRM2 LGALS7 CDC6 CCNB1 CD109 TOP2A STMN1 CDCA5 CENPN ARHGEF39 GINS2 ASPM CCDC18 TUBB6 APCDD1 KIF18A RACGAP1 CEP55 SGO2 COL17A1 TTK CCDC34 BUB1B FABP5 FLNA KRT6A PKP1 ARHGAP11A XRCC2 TUBA4A SNCA NUF2 H4C3 MCM3 ORC6 PTTG1 DEPDC1 KRT13 KRT16 GOT1 NCAPH HMMR ANP32E LGALS7B ATP5MC3 CKAP2 RAD51AP1 SFN

Column: NIHMS1810045-supplement-08.xlsx-Ionocytes-gene
Caption: between non CF and CF and also identified two distinct subsets of basal cells (**Table S5**)
Genes (73): ITPR2 IGF1 PLAGL1 POSTN UCP2 NICOL1 IGFBP5 KCNMA1 MARCKS DGKI TPM1 TUBA1B C11orf16 PCM1 FBXO32 TAGLN3 PLEKHB2 MARCKSL1 ST18 STAC2 EZH2 AZGP1 ATP6V0B TUBB KIT SOX4 CELF2 MME TUBA1A HILPDA HIPK2 CFTR RBP1 ADCY5 NREP RCAN2 SMOC1 HSP90AA1 MEX3A ENC1 TUBB2B AKR1B1 CLCNKB TMEM61 POU2F3 TMPRSS11E CDA DMRT2 HES6 UBE2S SOX9 STMN1 H2BC21 HEPACAM2 NGFR GOLM1 ANXA3 ANK2 AVIL PLCG2 PHLDA1 TFCP2L1 PROX1 NEURL1 HMGB3 BTG2 DTNA TFF3 NCAM1 HSPH1 TSPAN6 RASSF6 FOXI1

Column: NIHMS1810045-supplement-08.xlsx-Ciliated_3-gene
Caption: between non CF and CF and also identified two distinct subsets of basal cells (**Table S5**)
Genes (85): H2AC16 SOD2 HIF1A H3-5 VEGFA MAP1B PLP1 ATP6V0B S100A4 ID2 NR2F2 KLF9 ZNF90 TUBA1B PAK3 HMGA2 TUBA1A CYCS VCAN BASP1 PRKG2 EFEMP2 NR2F1 SOX4 PMEPA1 PRRX1 PSENEN TIMP2 SLC25A4 ZEB2 EMP1 TBX15 PMP22 ZFHX4 PPARGC1A COL1A2 CALD1 VIM MARCKS GJC1 H2AZ1 KLF7 TWIST1 ID3 FGF7 ACTA2 ACTB MARCKSL1 NCAM1 ATP5MC3 STMN1 ADAMTS1 PCOLCE EZH2 TPM2 EBF1 FOXG1 ATP5F1B ATP5MC1 CELF2 CITED2 UBB FERMT2 BNC2 TUBB CRYAB H2AC25 THSD7A FN1 DCLK1 BDNF STMN2 NDUFA6 TPM1 TUBA4A COL16A1 CKS2 HOXA5 NRN1 ZFP36L2 SOX9 TIPARP TUBA1C COX5A CFAP36

Column: NIHMS1810045-supplement-10.xlsx-Principal-gene
Caption: remove a donor with substantial efferent duct contribution to the caput epididymis tissue sample (**Table S7**)
Genes (103): CYBA SCX ATF7IP2 CST9L CD320 RPRML DUSP2 LCN8 OLIG1 INSIG1 DEFB123 NHERF2 GJB1 TEDDM1 H2AC8 PAM CD81 GPAT2 CLIC3 LCNL1 UBXN11 DEFB128 FAM107A PATE4 RARRES1 RCN2 EGR2 SPAG11A DEFB118 IDI1 SMCO4 HMGCS1 MVD LIPI RBM11 DEFB121 NDRG2 LRMDA DEFB119 RNF186 CPNE7 CLDN10 TNNC1 PEBP4 CTXN1 HTRA1 SMIM24 CRACDL NPW PHLDA2 SERPINA4 HOXD1 H2AC18 TTC36 LCN12 H2BC5 ST3GAL1 CYP4F2 TXNIP H1-2 CARHSP1 PTGDS CITED1 SH3BGR CST11 H2BC21 TMEM121 SERPINF2 EPPIN BRS3 H1-10 CRIP1 CLPSL2 LARP6 BLVRA HOPX MUC6 H2AC6 NICOL1 ABHD2 ARC YJEFN3 RNASE13 KLHL8 MSMO1 ELN AQP9 LCP1 MUC1 CPXM2 DUSP15 ROPN1 TMT1B LRATD1 EDN2 SLC27A3 SPAG11B ASS1 EPCIP H3C4 CDO1 TUBB2B FBXO2

Column: NIHMS1810045-supplement-10.xlsx-Apical-Narrow-gene
Caption: remove a donor with substantial efferent duct contribution to the caput epididymis tissue sample (**Table S7**)
Genes (147): FCGR1A CPLX2 LRRC49 CAMK2B PXDNL ASIP TAS1R3 CRISP1 MAGEA11 BCAN QPCT NLRP1 SCGB1D2 RNASE9 WFDC9 NPPA CRYBB1 SCML4 IL17RA PATE3 WFDC8 MARCKSL1 RAC3 GDPD3 ABRACL PPY SPINT4 CH25H RHOF VPREB3 TMEM150C SERP2 WFDC10B EGFL7 DEFB131A ITM2B SCD5 LTF TFAP2B DAXX INTS11 DEFB126 SLC7A11 HOXA10 ZMAT5 PCCA MGAT4C GGT1 DEFB134 ABCB5 MFAP4 PAX2 ELSPBP1 DAPL1 DNAH10 SGSM2 ID4 COL2A1 APOBEC3C UROS SUSD3 SV2A ECM1 PCP4 IFITM1 SPEG MAPK12 PTDSS2 EDDM3A CAPN3 GPR155 GSTM3 NPFF WFDC13 KRT24 HMGB3 SCGB2A1 LRRC45 CAMP PLEK2 TMEM44 SLC26A2 COL13A1 BICDL1 REG3G METTL21C DEFB135 DEFB127 WFDC11 PIERCE1 HMGN5 EDDM3B STXBP2 RNF183 DEFB112 CA8 DYRK1B TEX30 PTPRJ DUOXA1 CLPSL1 SFI1 FYB1 CD59 DEPTOR RNASE11 BPIFA2 HSPA6 IL1R2 RBP1 DEFB129 C16orf89 SPINK13 EME1 FAH ARHGAP15 TUBB2A GPSM1 AGRP WFDC2 CHN1 HDC ACTR3B DUOX1 LAPTM4B PDE6A HEXB PATE2 BGN AP1S3 ID3 PNP ALB DEFB110 HPGD LEMD1 MAOA APOC1 RNASE6 WFDC10A PHGDH LCK BSPH1 TDRD9 DEFB132 BASP1 MGP

Column: NIHMS1810045-supplement-10.xlsx-Efferent_Duct-gene
Caption: remove a donor with substantial efferent duct contribution to the caput epididymis tissue sample (**Table S7**)
Genes (212): B2M SOX9 SIAH2 MT1F HPN RARRES2 ARL4C IER3 VDR GNAO1 S100A6 EPHX2 SDC2 EDN1 SERPING1 CST3 AGT NR4A1 DDAH2 NR1D1 GIPC2 MT1E FOSB LGALS4 CPM SERPINE2 CCDC170 KLK4 GATM TMEM176A NOSTRIN PLCB1 DCDC2 SLC51B RETREG1 RND1 SNCG LGALS2 EPHA7 MGST1 PGR FBLN1 CNN2 TIMP3 IL32 IGFBP5 CCL2 CRYAB CCN1 CCDC198 GCHFR IGFBP4 CXCL14 AZGP1 MT1G TIMP1 ADIRF PBLD S100A16 CFI MT1M AGR3 HES4 PON3 ELF3 CXCL2 CUBN OAF NSG1 CD74 CTSH GLRX NUPR1 UGT2A3 ID2 ZFP36L2 SOD2 PIM1 SH3BP5 ZFP36 SERPINI1 MMP7 ESR1 OTOS TAGLN2 HSD17B14 NAPSA ZCCHC12 GLYAT MYL9 SULT1A2 ASRGL1 NFKBIA OLFM4 HSPB1 TSPAN1 PTMS LDHB DMKN USH1C SBSPON MS4A8 TCIM RGS10 SCARB1 TPM2 RGCC FRMD4B CCND1 KCNK15 APP CYBA ZFP36L1 GADD45A SPRY1 FTL VIM PTN NCOA7 DEFB1 TRDN RGN FOLR1 SDC4 SLC44A4 TFPI2 DPEP1 CXCL3 SELENOM RCAN1 SERPINA1 FYN AMN SOX7 GJA1 FUOM PIP CCND2 PPP1R1A DNAJA4 ATP1B3 NR2F2 RBP5 KRT19 PCK1 SCD5 S100A14 CEBPD TMEM61 CDA PPP2R2C MARCKS BHMT AKR7A3 PPP1R15A FCGRT SHISA3 CLDN2 DNPH1 SOD3 SOX4 SCGB1D4 MT2A SLC39A5 GPX3 DEGS2 BAMBI PRAP1 PCK2 ALDH4A1 PMEPA1 LURAP1L COL6A1 FXYD2 CDKN2C CITED4 TUBA3E PDK4 PRNP ANPEP RAB31 BEX1 CA12 CALD1 S100A10 PLIN2 GNG11 GDF15 TGM2 CKB VIL1 HSPD1 CLTRN CCDC146 TNFRSF12A SULT1A1 LY6E MGLL FABP3 POMC MT1A CAMK2N1 NHERF1 PDZK1IP1 APOE CNN3 TMEM176B NR2F1 C12orf75 ACY3 SLC47A1 ALDH2

Column: NIHMS1810045-supplement-10.xlsx-Stromal-gene
Caption: remove a donor with substantial efferent duct contribution to the caput epididymis tissue sample (**Table S7**)
Genes (378): MXRA8 RRAS GADD45A MT1A SLC2A3 CXCL12 TNFAIP2 RGN FCGRT DLC1 VDR ITM2A PLAT C2CD4B FSTL1 SERPINH1 HLA-DMA GBP2 C11orf96 TYMP SERPINI1 CCL2 AQP1 ESAM OAF APOE TMEM88 AMN MAST4 ANXA1 COL14A1 RBMS1 RND1 IFI27 THY1 RNASE1 FAM13C ANGPT2 HBEGF KLF2 SERPINA1 RAMP2 NSG1 DUSP5 CAPN6 LTBP1 ALDH2 PTMS VAMP5 HS3ST1 LDHB NFKBIZ TMEM176A RSPO3 ITM2C PDZK1IP1 MT1M NR4A2 FILIP1 ADGRL4 S100A4 MAP3K8 SERPINE2 PDLIM5 GSN GCHFR TM4SF1 BCL3 PCOLCE NES CNN2 ETS2 COX7A1 RND3 LTBP4 RARRES2 HSPG2 IGFBP5 TAGLN2 THBD RRAD ACTA2 PLIN2 B2M COL4A1 EPAS1 PCK1 AKR7A3 HLA-DRA CPM LIFR CCDC80 OTOS HLA-DQA1 APP NAPSA CUBN PLK2 CALD1 RAB31 KCNK15 KLF4 SGK1 SIK1 ITGA6 ADGRF5 ADAMTS1 WWTR1 EDN1 FRMD4B IFI16 PLCB1 SLC51B NCOA7 SERPING1 MYC GJA4 UTRN MT1E PRSS23 HLA-DPB1 NBL1 RGS16 HOXC8 FABP3 IGFBP7 IGFBP6 AKR1C3 MX2 WFDC1 VIM THBS1 TIMP1 DPEP1 FXYD2 CSF1 GATM CAVIN1 NR2F1 SLC47A1 CLEC14A ISLR SOX9 CCN1 ICAM2 OSR2 ID3 CD55 SNCG SCARB1 PMP22 NFKBIA IRF1 CLEC3B CX3CL1 C1S ABI3BP TMEM176B HSPB1 SOCS3 MT1X SH3BP5 CAVIN3 RGS10 DIPK2B COL4A2 ADAMTS4 FOSB HSD17B14 ANPEP PDLIM2 CCDC198 F10 PPP1R14A MAFF ECSCR AKAP12 LGALS1 CCDC146 PIM1 FOXP1 SOX7 BST2 JAM2 OLFM4 CAV1 VWA1 FILIP1L ZFP36 SERPINF1 IGF1 IL32 ALKAL2 FYN DUSP6 FHL1 SELENOM SLC39A5 LHFPL6 RGCC CDKN2C PHLDA1 VWF MEF2C ZFP36L1 HSPB6 PLPP3 GPX3 NOSTRIN RBP5 S100A10 CLEC2B MGST1 CARD16 MT1G CTSH MARCKS KLF10 PCK2 ADIRF GIPC2 ECM2 FXYD5 CNN3 SPARCL1 NEXN CXCL3 CAV2 FXYD1 PROCR CCN2 FABP5 ASRGL1 SELE BAG3 TACC1 S100A16 CD34 FLNA AHNAK NOTCH4 ID1 IGF2 SYNPO2 FMO2 UPP1 S100A14 CEBPD HLA-DPA1 LMCD1 PTGS2 LAPTM5 GJA1 MDK NPDC1 STING1 LGALS2 TAGLN TIMP2 CTSC CDKN1A C12orf75 ICAM1 BHMT BTG1 CD74 TGM2 PPP2R2C SLCO2A1 KIAA1210 APOLD1 SRGN FXYD6 ATP1B3 MGLL PALMD MGP IRAG1 CLDN5 TINAGL1 IFI44L IFIT3 PALLD TCEAL2 C1R TAMALIN PLAC9 CNN1 PPP1R15A HLA-DRB1 LMO4 MSN GNG11 PTN SOX17 CD83 PAGE4 ACKR1 SLC6A13 CDA LY6E TNFAIP3 LGALS3 CD93 CKB ID2 IER3 DEPP1 NNMT ELK3 XAF1 NMB ARL5B IGFBP2 HLA-DQB1 MT2A NR4A1 CXCL14 ARHGDIB CYBRD1 NR2F2 RBMS3 FBLN1 CSF3 MYL9 ECRG4 COXFA4L2 TIMP3 RGS5 LDB2 TCIM TPM4 PTPRB IL33 TRDN ARID5A PSMB9 ZEB1 HAPLN3 NUAK1 S100A6 SPARC CXCL2 ISG15 TCF21 ESR1 GNAO1 NUPR1 PKDCC MT1F IGFBP4 PDK4 GIMAP4 SOD2 FTL A2M SPRY1 TUBB6 SOD3 ZFP36L2 DDAH2 IFI27L2 GUCY1A2 PDE5A TPM2 MYLK SPRY2 GADD45B TCF4 PMEPA1 CDC42EP3 EMP1 ENG CAVIN2 AGT PODXL G0S2 ABCB1

Column: NIHMS1810045-supplement-10.xlsx-Basal-gene
Caption: remove a donor with substantial efferent duct contribution to the caput epididymis tissue sample (**Table S7**)
Genes (270): NUPR1 CAPN6 ERRFI1 SELENOM SERPINF1 KRT19 DDIT4 SPSB1 KLF4 C1R TACC1 PLAU DUSP6 FTL ZNF503 SRGN ALDH2 SRPX ELF3 FABP5 KRT17 IFI16 PHLDB2 IGFBP6 IER5 SGK1 SOD3 DUSP2 PTGS2 ZFP36 S100A2 UTRN CDKN1A CLMB ADAMTS1 ETS2 TIPARP GAS6 NFKB1 SPRY1 DUSP5 PLK2 CNN2 TRIM29 SERPING1 PIK3R1 IRF1 CKB TIMP3 SFRP5 CITED4 EGR3 SNCG PDPN TAGLN2 EPHA2 SLCO2A1 MAP3K8 CLDN1 CXCL14 CAV2 LRRC8A LAMB3 CREB5 EFNA1 CAVIN2 GBP1 ANXA1 COL22A1 CXCL2 TNFRSF12A TPM4 ZFP36L1 RHBDL1 IGFBP4 SOX9 PMEPA1 FXYD3 TNFAIP3 AHNAK FAT2 FHL2 CCN1 KLF5 SCARA3 NRP2 PDK4 IFIT3 GDF15 CCND2 CXCL3 PRSS22 S100A10 SOD2 ITGA2 CNN3 TFPI2 SPRY2 GJA1 PALLD S100A16 MATN2 RND3 LTBP4 NUAK1 COL14A1 GBP2 MAST4 CCDC80 TCEAL2 BCL3 SPINK5 RBMS3 ITPRIPL2 LIMA1 MT1X KRT7 NR4A3 SAA1 MARCKS PMAIP1 RSAD2 ELK3 CNN1 TCIM ZFP36L2 ARL4D CRABP2 ID4 ALDH4A1 NDRG4 IL1RN DDAH2 BAG3 ZBTB10 BTG1 IFIT2 SPARC AMIGO2 PPP1R15A HSPB8 LAMA3 PCDH9 CHL1 TPRG1 CLDN4 FSTL3 LHX1 DHRS3 S100A14 LY6E POU3F1 MT2A GADD45B CXCL1 FN1 FOSL1 EMP1 MAFF CD83 ITPKC NTF4 RAP2B BBC3 TCF4 ARL5B TP63 S100A6 PKP1 APOE NFKBIA CSTA LGALS1 PHLDA1 S100P NR1D1 PPP2R2C CALD1 JAG1 CYP3A5 UPP1 CXCL8 C1S CLXN EGR4 COL7A1 RNF39 CD44 LAMC2 H1-10 FHL1 ARL4C APP TNS1 MAFB COL17A1 SOCS3 ZC3H12A WWTR1 F3 LBH LDLR GLIPR1 RCAN1 CAV1 CALML3 CAMK2B NR4A1 CAPS MT1E SYNPO2 FRMD4B AQP3 IGFBP2 IER3 RBMS1 ITGB6 INPP1 HAS3 COMP NMB FILIP1L TSPAN1 GADD45A BST2 PTMS BAMBI NCOA7 CCDC74B IL33R STMN1 BHLHE40 PLTP PLAUR CEBPD RNF144B DST FLNA NFKBIZ PLPP3 DENND2C HEG1 TINAGL1 MDK FCGRT GPR87 SOX4 LMO4 USP31 SYT8 UBE2S EDN1 TNS4 IGFBP7 PRNP DKK3 FAM107B IL18 MYL9 SEMA3C FOSB LMO2 HCAR2 STING1 KLF10 TACSTD2 KRT5 TMEM40 MT1M ITGA6

Column: NIHMS1810045-supplement-10.xlsx-Sperm-gene
Caption: remove a donor with substantial efferent duct contribution to the caput epididymis tissue sample (**Table S7**)
Genes (276): TTLL7 IFIT3 DNAJA4 NNAT DRC12 FTL CCDC17 SLC44A4 HSPB8 TNFAIP3 ZBBX RIIAD1 CCDC39 ANXA1 SLC25A3 MT1F RND3 CABCOCO1 HSPB1 AMN CCDC60 SPAG17 EPHX2 TMEM61 ARL4A LRRC73 ROPN1L MT1E MAST4 APH1B SPAG6 HSPD1 DCDC2 CLXN CFAP77 TNFRSF12A CNN3 PPP1R15A ODAD2 MDH1B RAB31 CFAP43 CCDC78 CCL2 C21orf58 PDLIM5 NWD1 MT2A FAM216B TMEM190 LKAAEAR1 CCN2 DAW1 CIMIP6 CITED4 MORN5 PIERCE1 CAPSL CCDC181 SERPINE2 LRRC34 GPX3 CFAP126 HSPH1 SMIM5 C6orf118 RIBC2 SOX9 C12orf75 ZMYND10 NCOA7 AGR3 ARL4D TYMP NR2F2 IGFBP7 RTN1 RSPH4A CFAP53 S100A6 FRMD4B LMO4 ATG9B PLAAT4 FHL2 CFAP144 WWTR1 DNAH9 LDHB LURAP1L HSPG2 CFAP276 MGLL NR4A1 SDC4 TPPP3 CCDC198 CFAP299 ERICH3 PMAIP1 DRC1 PTMS IGFBP5 MLF1 LRRC71 LMO2 SPATA33 FYN RARRES2 RSPH1 VWA3B PLK2 CCDC81 SCD5 SPMIP6 CCN1 DNPH1 CCDC170 SOD3 CENPM PRR29 CFAP90 CIMAP1B C1orf87 TSPAN1 FOXJ1 FAM107B CCND1 RETREG1 CDHR4 NFKBIZ CIBAR2 MS4A8 FCGRT CRYAB ENKUR TUBA1A RCAN1 SULT1A1 APOBEC4 CD164L2 PMEPA1 CFAP210 GIPC2 EFCAB10 GSTA3 PLTP S100A14 FHAD1 ESR1 RGS22 FOLR1 GADD45A NICOL1 LY6E SPRY2 DMKN FAM81B MYL9 LRRC46 ARL4C C6orf132 MAP3K20 DNAH12 LYPD1 CEP126 WDR38 ARMC3 APP CIMAP3 CFAP73 CIMIP1 CCDC74B RAP2B NR1D1 ELF3 SPATA18 TIMP3 SOD2 DYNLT4 GCHFR CKB MAP1A DNAI1 ANKRD66 TGM2 MAFF F5 CEBPD DYNLRB2 ASRGL1 HOATZ PTN CSRP2 SNTN PGR PIM1 PRNP SERPINA1 NUPR1 GBP1 CATSPERD C11orf97 AK1 PBLD METRN IGFBP4 NFKBIA AKAP14 NHERF1 PDK4 DDAH2 DTHD1 FABP3 PGAM2 DNAI2 ZFP36L2 TTC29 CFAP52 S100A10 TMEM176B CIMIP2B UCP2 CFAP263 ID2 SCCPDH USH1C LRRIQ1 THY1 CAPS TAGLN2 DHRS3 CXCL2 KCNK15 PPP2R2C ANXA13 RRAD IRF1 CFAP45 ID4 IER3 GAS6 C6 BAG3 SERPING1 CDKN2C MNS1 BCL3 SPEF1 CUBN IMPA2 GNG11 CPM TRDN ZFP36L1 CA12 RSPH9 RBP5 CYBA THBS1 WDR54 S100A16 CFAP95 CCDC146 CCDC69 IFI27 CLDN4 CTSH PLPP2 TEKT1 CNN2 FYB2 NMB MT1M ADIRF FLACC1

Column: NIHMS1810045-supplement-10.xlsx-Clear-gene
Caption: remove a donor with substantial efferent duct contribution to the caput epididymis tissue sample (**Table S7**)
Genes (174): ANGPTL1 FHL1 FOXP1 PPP1R15A SOD2 S100A10 S100A6 CA12 CNN3 COCH CDA BAG3 TIMP2 LAMA4 KCTD12 CD44 SMIM5 IGFBP5 FOXI1 TNFAIP3 CCDC181 GLRX SELENOM CA8 TNS1 TIMP3 CAV2 DEFB1 GADD45A FBN1 RASD1 OSMR ADGRF1 SDC2 APOE MAFF RGCC MARCKS OXCT1 BAMBI DHRS3 PLCG2 HPN FAM107B SDC4 ITGA6 CAMK2N1 BSND RNF138 OGDHL TACSTD2 TPRG1 DDAH2 CHGB ANXA1 SPON2 ALDH2 ADM ATP6V1G3 GAS6 PLAAT4 CD59 IL18 SELENOP SLC26A7 ARL14 NFKB1 TMCC3 ID3 CRYAB MAL CLMB H1-0 CHST2 INSIG2 ZFP36L2 LIMA1 LAMA3 CNTNAP5 GKAP1 APP IER3 CNN2 THRSP RTN1 PHLDB2 PMAIP1 FOLR1 CCDC80 ATP6V1B1 CHL1 PTGS2 NHERF1 ITPRIPL2 STAP1 RAC3 DHRS2 CXCL10 DMRT2 PARVB FYB2 DUSP15 MED24 MGLL SEMA3C NPPC PTGER3 CLCNKB APH1B WDR72 SUSD3 ARL4D PLLP CDC42EP3 ITM2C AHNAK DGKI EFEMP1 IFI27L2 GSTA1 CKB MYADM AMIGO2 FGF9 PHLDA1 PLCXD2 NCOA7 SLC25A3 NUPR2 HSPA6 PLCE1 IGF1 FTL S100A2 GPX3 AKAP12 DIO2 COL6A2 ITIH5 CAV1 DUSP5 VDR MUCL1 TACC1 LGALS3 THBS1 MAP1B B2M PDLIM5 ARL4A MUC1 ALKAL2 COL6A1 CELF2 PDE1C SLIT2 LDLR C12orf75 RBP1 ATP6V0D2 TSPAN7 KRT7 VWA1 PRSS23 BTG1 ETS2 ELF3 ATP6V0A4 HEPACAM2 RARRES2 ADGRF5 NUPR1 TMEM213 FXYD2
